Gene lists read by software from the paper's tables and supplementary files (Rummagene). Names were converted to human gene symbols, whatever the organism studied; row order is not kept.

Genes (323): MYC, FGFR3, GNA13, TBX3, MYCN, SDHB, JAK2, RET, CTCF, XRCC2, TSC2, ID3, CCND3, EMSY, NOTCH1, MAF, MAP3K13, NFE2L2, PTPN11, PRDM1, CASP8, TNFAIP3, SUFU, FH, CSF3R, ATRX, RICTOR, FBXW7, ETV4, EZR, NOTCH2, ZNF217, KIT, BCL2L2, ERBB3, ABL1, EWSR1, CDK8, CD274, ERRFI1, TNFRSF14, RAD51D, MAP3K1, STAG2, IRF2, RAD54L, EPHB1, PIK3R1, CIC, HDAC1, MST1R, NKX2-1, MDM2, PRKCI, CHEK1, BTK, PIK3CB, CDK12, NSD3, ROS1, SRC, CD79A, AXIN1, PDK1, NSD2, PARP3, CBFB, ATM, ESR1, ARID1A, CD70, MUTYH, FGF6, TGFBR2, FGFR1, FGF4, CDKN1A, BRAF, CDK4, NTRK2, CUL4A, MAPK1, ALOX12B, MSH2, DDR2, XPO1, DIS3, FANCL, MSH6, POLE, RAD51C, IKBKE, KEAP1, SLC34A2, FLT1, BCORL1, TEK, CDKN1B, BAP1, CDH1, CEBPA, ASXL1, CARD11, LYN, NUTM1, SYK, PRKN, GATA3, VHL, PIK3CA, BRCA2, TYRO3, ATR, SMARCA4, SMAD2, STAT3, NFKBIA, MYD88, U2AF1, CDKN2B, PAX5, BRD4, MEN1, AR, FANCC, CD22, CREBBP, SOX2, CTNNA1, FLCN, CDKN2C, APC, SNCAIP, EPHB4, BTG2, RSPO2, ZNF703, TSC1, AKT2, SF3B1, H3-3A, CD74, IRS2, JUN, KLHL6, ERBB2, CTNNB1, RB1, JAK1, MAP2K2, FGFR2, GNA11, CCND2, FGFR4, CXCR4, MRE11, NPM1, SMO, BCOR, PIM1, TERT, EPHA3, WT1, BCL2L1, PDCD1, BTG1, PIK3C2G, MERTK, MEF2B, STK11, LTK, PBRM1, TIPARP, PTEN, EZH2, CRKL, PTCH1, KMT2A, VEGFA, MED12, CCND1, RAD21, TET2, NRAS, IKZF1, RNF43, PTPRO, CYP17A1, DDR1, INPP4B, FGF12, RAD51B, KEL, SMARCB1, FUBP1, GSK3B, HRAS, CDC73, ETV6, GID4, PIK3C2B, MAP2K1, JAK3, NBN, CDK6, NF2, BARD1, AKT3, PDGFRB, NT5C2, SOCS1, FLT3, MAP2K4, RBM10, CSF1R, PALB2, ERCC4, RAC1, FGF3, IDH1, GATA4, MET, MTOR, EGFR, TENT5C, FGF14, CUL3, RARA, ARAF, GNAS, PRKAR1A, IDH2, DOT1L, GATA6, KDM6A, IRF4, FOXL2, PPP2R2A, PPP2R1A, RAF1, NF1, P2RY8, BRIP1, FGF23, KDM5A, RPTOR, ERG, AXL, CBL, SPEN, BCL2, CHEK2, SETD2, PPARG, CDKN2A, HSD3B1, MCL1, AKT1, FANCA, PARP2, SDHA, GNAQ, AURKA, DAXX, CD79B, MSH3, HGF, BRCA1, ALK, PARP1, RAD52, FAS, AMER1, EP300, KRAS, BCL6, SMAD4, MLH1, QKI, TP53, MTAP, DNMT3A, FGF10, ACVR1B, FANCG, GABRA6, BCR, MYB, MPL, MYCL, MDM4, MITF, SDHD, SOX9, NTRK3, CCNE1, KDM5C, PDCD1LG2, NOTCH3, GRM3, ERBB4, SPOP, PMS2, RAD51, SDC4, MKNK1, ETV5, NTRK1, PDGFRA, AURKB, TMPRSS2, REL, SGK1, FGF19, KMT2D, ARFRP1, POLD1, HNF1A, EED, KDR, IGF1R, SDHC, CALR
Column: 41698_2025_991_MOESM2_ESM.xlsx-Table_S4-Unnamed_12; 41698_2025_991_MOESM2_ESM.xlsx-Table_S4-Unnamed_24; 41698_2025_991_MOESM2_ESM.xlsx-Table_S4-Unnamed_36; 41698_2025_991_MOESM2_ESM.xlsx-Table_S4-Unnamed_48; 41698_2025_991_MOESM2_ESM.xlsx-Table_S4-Unnamed_60; and 5 more

Genes (7): CDKN2A, PIK3CA, EGFR, TP53, CTNNB1, KRAS, BRAF
Column: 41698_2025_991_MOESM2_ESM.xlsx-Table_S5-Unnamed_7

Genes (8): PTEN, APC, SMAD4, FBXW7, KRAS, GNAS, PIK3CA, TP53
Column: 41698_2025_991_MOESM2_ESM.xlsx-Table_S5-Unnamed_14

Genes (8): ESR1, KRAS, PTEN, TP53, ARID1A, PIK3CA, ERBB2, NF1
Column: 41698_2025_991_MOESM2_ESM.xlsx-Table_S5-Unnamed_21

Genes (6): PIK3CA, CDKN2A, GNAS, TP53, SMAD4, KRAS
Column: 41698_2025_991_MOESM2_ESM.xlsx-Table_S5-Unnamed_28

Genes (9): PTEN, BRAF, TP53, APC, AR, CTNNB1, PIK3CA, KRAS, SPOP
Column: 41698_2025_991_MOESM2_ESM.xlsx-Table_S5-Unnamed_35

Paper: PMC12174337
